Paper: PMC6030346
Source: Rummagene, which extracts columns of genes from supplementary tables. Genes are given as human symbols even where the study used another organism, and not in the table's order.

Column: rsos171806supp4.docx-0-Symbol
Caption: Table S4
Genes (15): CCL2 MT-CO2 BCL2 IL2 TNF EGFR PTGS2 CXCL8 IL1B TP53 VEGFA IL2RA CSF2 IL4 IL6

Column: rsos171806supp3.docx-0-Target
Caption: Table S3
Genes (18): IL6 MT-CO2 TNF MPO CCL2 PTGS2 CSF2 VEGFA BCL2 CXCL8 IL1B EGFR IL2 NOS2 IL2RA IL4 IL10 TP53

Column: rsos171806supp1.docx-0-Target
Caption: Table S1
Genes (133): IL4 PDGFA MAOA MT-CO2 CASP8 VEGFA CDK5R1 MAPT DDIT3 MAPK1 CASP9 TGFB1 IFNG MPO NFKB1 HMGB1 SLC38A6 GCG TNF MXD3 CDK4 AHR RGN RUNX1T1 BCL2L1 CCL11 CCNB1 HMOX1 HSD11B2 PTPN1 FOXG1 BBC3 UGT2B4 HIF1A FOS ABCG2 GAL LDLR IL12B CCND1 IL12A IL10 TP53 ZNF225 RASGRF2 CDK2 PLAT LGALS1 SLC2A1 PRKCD SI EGFR PTGER3 ESR2 MMP8 GPT2 TH IL6 SUMO1 CSF2 CYP1A2 IL2RA IL1B MMP1 PTGS2 RAC2 CYCS VCAM1 AHSA1 CXCL12 STAT3 TNFSF11 CCNA2 HERC5 CDKN1A PCSK9 ALOX12 IK MGA CCN1 EGR1 HNF4A EIF6 CYP11B2 EIF3A NFKBIA MMP9 SERPINE1 AKT1 BID MAPK8 CYP2C9 INS CD69 NOS3 RELA NAA16 PSMD3 CCL2 POR MCL1 RBL2 CYP3A4 IL2 APP MGAM JUN BCL2 PRKCB RAC1 CDK7 RGL1 GOT2 CXCL8 SOD1 L1CAM KDR ALDH18A1 RB1 TEP1 CYP1A1 BAX KCNH2 PIK3R1 ALOX12B PGPEP1 CASP3 AGT CDC42 NOS2 STMN4 WEE1 GSK3B

Column: rsos171806supp2.docx-0-Symbol
Caption: Table S2
Genes (108): ODC1 GNA12 CDKN2A LEP ACE IL1A HLA-DQB2 IL2 S100A8 DNMT1 MT-CO2 MBL2 CD44 MDM2 CLDN18 KRAS FUT6 GAST MUC1 GLUL IL4 PTPN11 CDX2 TRAF1 PGA3 HLA-DRB1 HLA-DQA2 SFXN1 TGFA VEGFA APBA2 ATP4A HLA-DQB1 MTHFR TCN2 SPP1 SERPINA1 IL2RA MEN1 TLR1 TPO CDX1 IL1RN ACP1 AREG CYP2C19 ATP12A CXCL8 GHRL RUNX3 XRCC1 GKN1 MIF GRN IFNGR1 EGFR ERCC6 CSF2 IL10 ABO RBM45 ERCC2 PGC IL6 NOXO1 PTGS2 CYP2E1 TTF1 ATP11A ALDH2 BCL2 LTA ISG20 DLK1 GSTT1 TNF OGG1 TFF2 IL1B MLH1 HSPA2 AIRE FOXJ1 NOS2 PSCA GSTP1 HLA-DQA1 GAB1 TLR2 PLCE1 FLVCR1 TLR4 TP53 SHH IL4R ABCB6 NOX1 PDLIM7 GSTM1 PDC DNAH8 NKX2-1 CCL2 IL13 MSH2 AICDA PRKCH MPO
